Paper: PMC7494896
Gene lists read by software from the paper's tables and supplementary files (Rummagene). Names were converted to human gene symbols, whatever the organism studied; row order is not kept.

Column: 41598_2020_Article_71248.nxml--diagnosis
Caption: Flowchart of VLCFA testing. Since 01/**2**  Synopsis of patients with elevated VLCFA without X-ALD/ABCD1 gene mutationsSPG4SPG39SPG31WMDHSPfrontal PSPCADASILSCA3
Genes (5): REEP1, NOTCH3, PNPLA6, SPAST, ATXN3
